Paper: PMC8501504
Gene lists read by software from the paper's tables and supplementary files (Rummagene). Names were converted to human gene symbols, whatever the organism studied; row order is not kept.

Column: mmc2.xlsx-Sheet1-Unnamed_0
Caption: Supplemental table 1
Genes (5): CD274, CD4, CD8A, FOXP3, MSR1
